Paper: PMC5908249
Gene lists read by software from the paper's tables and supplementary files (Rummagene). Names were converted to human gene symbols, whatever the organism studied; row order is not kept.

Column: NIHMS958971-supplement-2.xlsx-hyperDMR_Tx-3_3aKO_vs_Tx-11_3aK-nearby_genes
Caption: transplant Dnmt3aKO HSCs with late-stage transplant Dnmt3aKO HSCs. Global DNA methylation analysis (Figure S2A; **Table S1**)
Genes (1645): CSMD1 GPR158 KCNMA1 DPYD RRS1 ITSN2 GRID2 GNAS FEZF2 GPATCH2L CASR USP38 GABBR2 ZBBX AKAP6 BDH1 DCC DMD STAG3 SP5 VAT1L UNC5CL HS3ST2 CCDC174 USP35 ICE1 TCFL5 PTPRR APTX GPR6 CNGA3 MYH3 DTNA PTPN11 PEX5L GFRA1 DESI2 CDH4 XKR4 ZCCHC14 RTL6 ANO3 NR4A3 KCNK1 SGPP2 NPPA CAMKMT OLIG2 STK32B SOX21 HGSNAT CORO2A GABRA2 CLDN2 PDE4B HOXC8 PNMA2 GABRB3 CCDC85A QTMAN KCNIP1 KNDC1 HAPLN4 TSPYL5 POU2F3 NMBR FGFR2 IGF2BP1 BICC1 HCN1 TLL2 CDH18 PTPRM KISS1R PHACTR3 EPHA6 VWA5B1 VGLL2 OLFM3 TRPC7 SPACA1 SIX3 SCHIP1 TRPM1 NR5A2 MRPS33 GRIK1 DPEP1 SEC23IP GLRA3 BTBD3 BRSK2 RIN2 VSTM2B KIF26A RAPGEF1 VIT KCNJ6 ATP2B2 OLFM2 AARD BTRC MMP2 TBC1D2B ADGRB3 DCAF12L2 NWD2 PTGDR RAB34 GSG1L ALPK1 MSX2 MAGI1 TWIST2 FAM163B DBX1 POU3F1 ZC3H15 CLDN5 MAP1LC3A RIMBP3 CDH8 SP8 CRH DMC1 GPC6 IRX3 NRG1 COTL1 ALK LRRC9 AUTS2 HSPA1A ABRA OSR1 LHX1 TCF24 BMP15 PCDH10 UNC45B DBF4 TMEM121 HSPA8 FOLH1 GBF1 HNRNPD TBC1D32 KCNK10 ECEL1 EEF1E1 PRAMEF8 KIF26B WIPF3 FMR1NB CACNA2D2 CBLL1 GRXCR2 CLEC4F CFAP58 PLK5 YAP1 SDC3 DNAH8 BRWD3 PAX5 GALNT13 FA2H CDH12 CSMD2 ISLR2 GOLIM4 SERTM1 ATF2 FOXC2 CHST9 TMEM47 KCNK9 SUSD5 PRDM9 HNRNPF BUB3 RAG1 PLCXD3 C2CD4D FOXA1 ATOH1 LIN28B CDC123 CXXC4 PKD1L3 EBF3 ZMYM2 DDC PAMR1 BMP8B PIK3AP1 CPXM2 SEMA3C PLPPR1 EMX1 PAX1 PTPRK MYOM2 NR4A2 GDNF KCNK3 SYT4 SFMBT2 UNC5D IMMP2L ADCK1 ST18 SLC39A11 PAX6 DRC1 GALNT17 ZYG11A NKAIN2 FREM1 TMEM154 IFNL2 ZC3H12D TSPAN6 ZAR1 CDK5R2 PRMT8 ONECUT1 IGSF21 FBXO8 GABRA5 SYN1 FGF5 CNTNAP4 NAA25 HES3 GALNT14 CALR3 GDAP1 FTO UNC80 RBFOX3 MMS22L IGFBPL1 SRRM4 BTK KCNT2 SEMA5A MAP10 JPH4 ZKSCAN2 CRHR2 ACSF3 SOX3 TENM2 GINS3 PCDH17 TRA2A SLIT3 ACTN2 CDK6 PHOX2B CTRB1 PRDM14 PLCH2 GJB5 VAX1 TOMM7 CADM1 NEUROG2 CAMK2B NOX4 OOSP3 AMPH PCSK1 PLD5 SLC35F4 MPDZ MYO3A LRIG3 KLHL5 KLHL1 COL2A1 SYT10 EN2 FOXB2 MDGA2 TRIM2 ELFN2 PACRGL RTBDN KPNA1 STXBP6 TMEM117 PEPD RBM19 PAQR9 ZIC1 PEG3 COL22A1 ESRRG HSPB1 TBX4 TMEM132B ABCA9 HRH2 VANGL1 CACNA1E THAP1 BCAR1 GABRA1 PARD3 FBXO41 LPCAT1 DMRTA1 FIGN TAFA2 B4GALNT2 GHSR PAX7 CEMIP SST MYOZ3 ZKSCAN7 HAND2 NR2F2 LHX9 KIAA1217 PPP2R2B FRRS1L SEPSECS CRY1 IGSF1 TRIM27 PDE6A ATL2 RALYL CPN1 CARTPT MYOCD CIRSR GRIA2 BEST2 RYR2 TPH1 KCNK2 DRD2 NRXN3 WTIP MAPRE2 KCNT1 REXO2 FBXL7 ERGIC1 SPOCK1 PRDM12 COX18 SLC7A10 GAREM1 CAPN11 MAGI2 TNFRSF9 HOXC11 NAF1 MANEAL CDX1 KCNH7 POU3F2 HOXD11 CLIP4 GALC SLC1A6 SLC5A8 TPO NXPH2 PEX2 KRT14 CACNA2D3 TUBB3 CERS1 SULF1 FOXD1 SORCS1 GPM6A JPH2 CXCL12 GRM5 TBX3 PAPPA PDX1 UCP1 LMX1B CDX2 COLEC12 LHX5 GPATCH4 NCAN SHOX2 CRYM ZDBF2 PPP1R36 KCNMB2 DNER PTCHD3 TDRD6 ATP2C2 SLC18A3 HPCAL1 GABRG2 BBS2 TAFA5 VLDLR ANK3 OTOG CCT6B PPP1R3B ST8SIA5 DOK5 CMYA5 ALOX5 TTI1 ATG16L2 CTNNA2 BTN2A2 SAMD14 HAS1 WDR17 ERBB4 EDNRA NALF2 EPHA7 SAXO6 CASTOR2 SLC7A5 DLG3 VIP DCX NTRK2 OTUD7A SCN7A GATA6 TACC1 AGK GAD1 CPSF6 NOS1 KIF6 MAPK8IP1 SGK1 FLRT2 IRX5 TMEM200A GNAO1 CRCT1 CRHBP GJA3 NPY5R GOLGA7 NETO1 MNX1 SHISA6 USH2A TMEM38B UBE3D PTPN20 LYPD5 KCNA1 ENPP6 AGBL4 SOBP SH3GL2 VSX2 RYR1 TBR1 OTX2 CIBAR2 PITX1 EIF4G3 TSHZ2 PCDH18 ZBTB18 DMRT2 DAB1 INHBB ST3GAL2 MROH5 CTNNA3 LRRC38 SYT1 SOX10 PIK3R5 KAZN COL4A4 ARNT2 FOXF1 GPHN LRIT3 BCAN SHANK2 HTR2C ISL1 EGFLAM BMP7 FSCB GATA5 TM4SF1 HMGCLL1 KCNS1 STMN2 WASF3 ASXL3 GALNT9 SCP2D1 CREB3L2 MAK16 MEOX2 ANKRD34B ADAM2 HOXC13 EIF5 SULT4A1 ABLIM3 SALL4 SPTBN4 CHD9 CDH15 IRX6 PHYHIPL ADAM23 FOXI3 SEC24C TSNAX FUT9 VAX2 GIMAP1 BANP NPFFR2 TACO1 FGFR4 CIMAP1C PAX3 PIWIL1 BARHL2 MEI1 NDUFA13 KPNA3 TRPM6 FBXO2 PBK COL26A1 GRIK3 AMOTL1 HHIPL1 PDGFRL SNTG1 ZC3H7A FREM2 CDH9 KCTD8 SEMA6B CDH26 BFSP1 NTM SOX30 GLRA1 YWHAQ IRX2 TRIM44 SMAD2 THSD7B API5 FERMT1 ADGRB1 L3MBTL4 GAL3ST3 KCNV1 SALL1 ARSJ SORCS3 HYDIN DNAJB8 PDE2A CACNA1C DAD1 PROX1 MGMT DRC2 FMO1 CLVS1 UNC79 PLPPR5 KCNK12 RHOBTB1 ERC2 C1QTNF4 CDH3 NR3C2 DLX3 RFX4 ENOX1 GRAP TSPAN11 CACNA1A CECR2 HECW1 CDC42EP5 ZC3H12A CDKN2A HCRTR2 CHD1L SLC26A4 FEZ1 SEMA3E KAZALD1 NKX2-6 MYOD1 TFAP2C CHRNA3 FAM135B SNRPN DPH6 KCND2 ROR2 FOXL1 SULT1C2 ABR MCPH1 EPS8L1 FGR PAX9 RSRC1 GSX1 EN1 MYCN CNOT10 ABTB3 GOT2 GAP43 GRHL2 UNC13A GPRIN1 TBL1XR1 SDK1 ITGBL1 PNLIPRP2 EREG CDC50B KCNS2 SMOC1 PCDH9 TMEM174 KCNJ3 ARHGEF28 GLI3 DLK1 JAKMIP2 PLRG1 ZFHX4 TSHR RPIA APELA HYKK TMEM130 CACHD1 FGF14 CDH20 SLC6A5 LOXL1 TFAP2B STEAP4 KCNJ12 DOK2 NSRP1 ADRA1A PCDH8 PDE1A SP9 FGF18 MTMR7 SSBP4 ARHGEF10L HSPA5 CNKSR3 DBX2 LHX4 SRRM3 GSX2 ADARB2 ADAMTS15 TBXT KLF5 ASTN2 DACT2 COL25A1 JPH1 NPY2R ALX3 IGFBP5 ENTREP2 DCUN1D1 CALD1 SACK1H PABPC5 CLDN1 LIMCH1 PLEKHD1 ANKS1B LDLRAD4 PRDM2 TMEM144 PLCL2 BMPR1B SIX2 FOXA2 AOC3 SMU1 PRKCA RPL3L ARB2A GREM2 FERD3L TUG1 IDUA GPR176 RWDD4 NEDD9 GRIN2A KRT77 NEUROD1 GABRA3 CACNG2 PID1 HOXD10 DTX1 IGFBP2 ZCCHC12 CRHR1 SCNN1B UNC5B SLC5A7 TMEM229A TNS3 MYH13 NDN CPEB1 NPHP4 NEUROD2 GRIP1 TBX5 KCNA4 RIPPLY3 DLL4 SORL1 FAM32A EFEMP1 CELSR3 PTPRN2 ESRRB NECTIN1 TNNI3K TBC1D30 ADRA1B GRIA1 GRAMD1B EBF1 FUT8 RAP1GDS1 TOPAZ1 CHRM2 ARHGAP42 TES SNAP25 ASTN1 FRMD3 MPHOSPH6 CSNK2A2 SSBP3 GJC2 TYROBP CDH11 PRKG2 THY1 PSMD7 MARCO MDFIC PIK3C2G ITGA11 MYT1L TMEM100 CLVS2 NPAS4 CELF3 FOXD3 TGM3 ADAMTS19 TCF21 ATP8A2 OFD1 BCL11B KCNF1 VWDE NSG1 CTTNBP2 DNAJC19 PLPP4 CHD6 CLYBL PDZRN4 PCLO TLN2 RPL37A PRKD1 TRIM67 KCNJ1 BMP6 TBC1D22A ARL14EP DMGDH NUP62CL ARHGAP36 NMUR2 EPHA4 PLCG2 FRK FAM43A VRTN MYRIP KCNQ4 ADCY1 CDH2 TENM1 ASAP3 NKD1 RRAGC AJAP1 SLC19A3 SLC9A3 IGFBP3 KREMEN2 SLC17A6 TBX20 OTP CFAP57 NKX2-4 RBL2 SNAP91 ZCWPW1 CCDC150 EIPR1 MAST1 ZMAT4 MTUS2 VPS41 SNX4 LHX8 FHIT SDS MB PIEZO2 STX18 RPS6KC1 SLC4A3 TBX22 ADARB1 PAWR GATA4 GABRG3 PRKN VPS36 DLGAP2 CDK8 ARAP3 PRDM8 ANKAR HCN4 IQSEC3 HOXA10 GDAP1L1 BEGAIN AGBL1 HELZ2 NCS1 GNG12 HS3ST3B1 BMI1 HERC3 INSM2 FGF20 MACROH2A1 KCNJ9 ISL2 RAB11FIP1 PENK ADGRV1 KRT10 EMX2 GABRB2 LHX3 STK32A SCG3 ASB18 HTR1A SMAD5 TFAP2E FBRSL1 KCNA5 DACT3 SLCO5A1 DRD1 SLC2A13 EPHB3 TENM4 GRIK2 SMOC2 EFNB2 LRFN2 ARHGEF33 MME SLC5A1 NRG3 SLC12A5 TSR2 KCNIP4 OSR2 ACTA1 SGSM1 EBF2 RIPPLY2 CALB2 KIZ LMO3 ST8SIA2 SLC32A1 LAMA1 RHCG LRRN1 SLC29A4 DISP3 SLC38A4 BARX1 MFSD1 NR2E1 TRANK1 DICER1 HJV CDK5RAP2 ZIC3 ANTXR2 EGR4 CDRT4 DCDC2C PDXK DGKK LAMC2 DAAM2 CLXN HOXD12 FASTKD2 LINGO1 POU3F3 HECW2 IFT56 GAD2 DLG2 LOX LAS1L FOXL2 ADRB1 TSPAN5 NKX2-2 HAUS1 BMF CRMP1 NKX6-1 TPH2 KCNS3 HSD17B2 DPYSL4 TRIML2 CBLN1 AR PAPOLA GRIK4 GREM1 CTNND2 CTNNBL1 HOXD3 NALF1 WSCD2 SPATA17 GRM7 TULP4 ANXA10 PTGER1 TYW1 SEZ6L TAC1 FBXO17 VRK1 ADCY5 OPCML IRX4 TBX2 POU4F2 TEKT1 POPDC1 BRD7 NALCN TBX15 PODXL2 PTPRG JARID2 C1QL1 DDX43 MARVELD3 POU4F1 HPCA WNT5A GPR139 MYG1 FAM181B CYP24A1 FAM149A SYNDIG1 HOXD9 HPGD TYR HTR1F SARAF PTPRU CILP2 KCNH4 LIN7A HNF1B FZD8 DMRTA2 LSP1 ACTN1 ADRB3 ATP4A WDR7 KCND3 TMEM72 AMN UGGT2 LRRC30 ITM2A HNF4G PTGDR2 SLC15A5 DLGAP1 MAP3K9 BDNF PCSK2 TOR3A RIMBP2 TRPC4 VWC2L NECAB2 B3GLCT PHKB HSPA2 APLP1 NBAS PCDH19 ADGRL3 ZNF423 SMPD3 CDH13 PDE4DIP FCGR1A HEY1 GPR50 SIM1 TBX18 NAV2 FNBP4 LRRC3B DSC3 SOWAHA CRYBG3 OTX1 KCNJ15 TACR3 SFTPD DNAH9 USP29 ZFP64 HAPLN3 SASH1 ZSWIM2 GPR37 ARPP21 COL1A2 NTSR1 SORBS2 RBMXL2 SLITRK2 CES5A TIPE3 TBCA CPLX3 GRM2 DPP6 NPTX2 SYT6 POGLUT1 DEFB129 BMP8A PCTP CAMTA1 STXBP5L CACNB4 GBX1 MYLIP ZNRF4 BRINP1 ONECUT2 RUFY1 NKX6-2 SCN5A HS3ST4 SLC7A11 PFDN4 PTPRT RIC3 VSTM2L PRSS16 ACKR3 KLHL14 CCDC60 PCSK6 CADM2 ARHGAP21 HMX1 ANO5 NELL2 NXPH1 PDE4D RYK GALR1 C1QA MSR1 SOWAHB AKR1B10 HOXC12 EPHA8 RTN1 FOXN2 NDUFA9 FZD2 PITRM1 SACK1F TMEM63C CACNG3 LMO1 MS4A13 EYA4 IRF8 C1QL2 ATE1 SHC3 PRDM13 PDGFA ZPBP2 RGS8 COL18A1 MRPL11 SIX1 RASSF10 MAL2 ACSM3 PELI2 ADRA2C CELF2 BMP3 KCNC1 SLC7A14 GRID1 RFX3 MAST4 UBE3A ZFP30 DCLK2 TERF2IP CACNA1I IRF2 MPV17L ASB4 RBM46 CHGB TOP1 TMEM33 SFRP1 CHMP4C TNXB PRTG FAM78B NRSN1 IGSF11 DND1 COX6A1 CYP1B1 TOX2 B3GNT3 FOXE1 GRIN1 SACK1G TRAM1L1 RADIL COL19A1 RELN PCDH11X CNTN4 MTNR1A MUC4 NECTIN3 ELAVL4 EDNRB ABCA12 MMP28 CNTN5 KLF14 TWIST1 CHRNA7 WIZ BSX LY6H LRRC7 CCDC158 LAMA2 FAM89A UBXN10 SMAD6 INA CELF4 PPP4R4 PGLS PHACTR1 RPL34 ACACB LRP1B PDSS2 CBX8 GPX5 LAIR1 PTPRO GPATCH1 POU3F4 GRB10 HSPA1B NTRK3 ST6GAL2 GRIN2C HPSE2 FBXO27 TDRD5 MPPED2 CYP20A1 CCDC136 ELAVL2 PDZRN3 MLLT1 TFAP2D FIGNL2 TLX1 PTBP2 SLITRK1 HSP90AA1 GLRA2 GRIN2B LEKR1 ADCY2 RIT2 PPIH MACROD2 PRR16 GRM3 NPY1R DMRT3 CACNA2D4 EPHA10 IL1RAPL1 UNCX PKHD1 DUSP26 TTC29 CACNA2D1 ROBO3 ZDHHC22 CRABP1 TAF1B RESP18 CLDN11 FAM13C SMIM23 ATP8B1 MAP2K6 VSTM2A FLT1 ALKAL1 DUSP15 RNF220 MEIS2 SOX11 FMNL3 GAREM2 NEK11 SOD3 AXIN2 PRSS50 CMTR2 SGPP1 KCNH5 CPLX1 PTPRD SLIT1 SCEL TRMT44 RHOU POU4F3 ASIC2 CPEB3 DDX52 PEAK1 WT1 COL4A5 HS6ST3 DMRT1 BARHL1 SCGN KLHL29 CHRDL2 LSAMP TUNAR ZFR2 CHRNB3 AKIP1 TMEM161B PAX2 SMC1B GNPDA2 IGDCC4 TTLL6 MAP3K5 KIR3DL1 HDX ASAP2 TNKS2 CALN1 NPR3 CNTNAP2 GPR25 DSEL F11 ITGA2 KCTD15 DCAF12L1 PLEKHG4 SYT14 MTUS1 DCDC2 RAB40B POLR1D SPOCK3 BOLL PRRT3 SGCD UBIAD1 SKOR1 CHST11 BHLHE23 ATG4C EVX2 TLX3 DHX35 HOXD13 INO80B TCAF1 ELFN1 HTR4 SGCZ HOXB13 SLC26A7 FFAR4 UQCRB FGF10 DGKB ATP7B RSPH4A HHIP HTR5A GABRG1 ELOVL7 SH3PXD2A TFEC SKOR2 SALL3 SOX9 NKX3-2 CBFB DDX19A TMEM200C RIMKLB TENT4A TNFRSF17 CADPS APBA2 RAD51AP2 NTSR2 HOXA1 ZIC4 CORO1C NUDT12 ACTG1 CDCA2 GRM4 MSC NLGN1 TTC32 PAK3 ZFP42 GPR12 SDK2 EML6 CNTN3 CHST8 ZFHX3 RASGRF2 LRP2BP LDOC1 CXCL14 ADAMTS9 CDH6 ESX1 TRHDE TMEM132C GALNTL6 FBLN1 TENM3 NOL4 GBP5 LMX1A B3GALT5 ADAMTS18 CACNA1H COLGALT2 SYNDIG1L TDRD3 PRDM6 IGLON5 KRT23 R3HCC1L SHH GAL3ST1 IRX1 NKX2-5 KCNQ3 DNAJC6 PTCHD4 SLC6A11 SLC7A2 STAC MAP1B CNKSR2 AP3B2 CNTN1 CDH23 PLCD3 SMCO4 LIMS2 TSHZ3 TEKTL1 OLFM4 MYH14 CAMK1D GRM1 PRLHR NPAS3 OLIG3 ADAMTS5 FOXG1 DCTD PMP22 TFAP2A FOXB1 SEC24A RGS6 UTF1 TCF7L2 SPATA16 MTCL3 MRTFB NOVA1 PLPP3 ARMC12 PAK5 FAT1 OSBP2 SCUBE1 A4GALT MYO18B FST CRTAC1 EFCAB6 GOLGA7B CALY ARHGAP44 MAPT RBFOX1 KALRN CBLN4 LRRC10B HTRA1 GPRC5D SPIN4 HYLS1 GRID2IP NRN1 SLITRK4 DIO3 SOX14 CCDC13 SLITRK5 EXT1 GASK1B CYP2R1 HTR3A PIAS2 DCLK1 RIMS1 CYLD TCERG1L RET RASGRF1 NXPE2 JPH3 TMEM132D OTUD1 NBEA ATXN7L3B PPP2R2C SHC2 GPR26 DTNBP1 NTNG1 HOXC4 SPHKAP PITX2 SIX6 NR0B1 CDYL2 ADGRD1 CPLX2 GALNT7 ADCY9 HAND1 HS6ST2 PLXNB3 PLAGL1 KCNH6 TCEAL6 NPBWR1 MSX1 LOXHD1 ZFAND5 ISX ADAM12 LHFPL4 CYP26A1 MPPED1 HIF1AN SIM2 CACNA1B GLYCTK PGBD5 EPHB1 FBLL1 DNMT3L NGF IL3RA ADAMTS2 FEZF1 RNF207 GPR101 RGS20 VGLL3 NELL1 NPY CACNG4 NMNAT2 JAK3 LRAT WWC1 DLL3 FILIP1L LINGO2 COBL SEMA4A CTXN2 ACER2 STOX2 PDE4A CCDC61 SLC30A10 WWOX GPC5 SPATA18 CELSR1 CDC14B SEMA5B FZD10 TRADD LHX6 DLX5 PIK3C3 SPAG16 LRATD1 STX16 PARP8 VAPA NR2F1 NKX2-1 FGF2 TOX3 HSF4 PXDN CDH22 PROK2 ATP10B RIMKLA JAKMIP1 TRIM60 RAB3C ADRA1D DPYSL3 GABRB1 AEBP2 CHST5 RAP1GAP2 IZUMO3 ARK2C GP2 FOXP1 RASEF DRGX

Column: NIHMS958971-supplement-4.xlsx-Canyon-gene
Genes (2399): NEK7 SLC8A1 TXLNA UBN1 NCOA2 HCFC1 CRABP2 TMEM164 CD164 DDN GLI1 CLN3 KDM7A ADGRB2 QKI MLLT10 UBLCP1 CSRP2 ATP2A2 GLUD1 HLX SHC1 BIRC6 C1QL1 CTCF FUBP1 NFIC BCL6 PIM1 MTMR12 BCL2 RNF220 HPSE2 PEDS1 HAND1 PATL1 PREX1 PPP1R9B LHX8 BAHD1 CARD19 HTR1A HS6ST1 VGLL4 PLSCR1 DPF2 CADM1 SLC9A5 IGF1R PFKFB3 GRID1 FST RCHY1 AJAP1 NSMAF ASAP1 NUAK2 RAVER2 ELFN1 TLE1 WNK4 E2F2 RBPJL PDLIM7 SMC1A SHANK1 USP7 TESC PCMTD1 PDGFB POU4F2 CHST12 SPN HIF3A RBL1 BCL2L1 F11R FAM110D JADE2 OSBP RAB20 CAND1 MED13L ZC3H12C EGR1 JUNB GPR108 BCL11B TTLL6 BMP7 SETBP1 CCNL1 INHBA GNA15 LMX1A MMP17 SALL1 XPNPEP3 ENPP4 ST14 PGAM1 CENPB EBF2 ACOT11 CDH23 MAPK14 NCOR2 WNT11 AKAP13 BASP1 UBE2R2 VASP PCK1 ECEL1 ASTL PPP1R1B ACOT7 SDCBP EFNA5 HNRNPF BTBD3 HLF CENPP RPS6KA1 FAT4 SHANK3 GEM AFG2A CAMTA1 AHDC1 ARL4A PPP1R13L ALX4 RAB10 AHNAK OLIG3 EGLN3 MRTFA KLF12 TBL1X CMTM7 RAB11FIP3 ASAP3 KIZ MYLIP ISLR2 ATP6V1D ESRRA RACGAP1 DIO3 PFDN4 EIF4G2 RPS15A NAB1 LAP3 GRN NABP2 PRICKLE1 LTBP4 TCF20 TFR2 TBXA2R ART4 MFSD12 HOXC5 FOXF2 TRIB1 ACTN4 RNF130 PTK2B SLC1A5 WNT1 PDXP GRK6 GEN1 ZIC5 SIN3A BMI1 SYMPK PTPRD LPL ONECUT1 HNRNPD CCND3 TINAGL1 PLCB2 SLC35D3 KCNK13 PTPN7 MAP4K3 PTPN3 NTN1 RBFOX3 JARID2 IL6ST EPHA7 PMAIP1 PRDM1 FAM107B BCR MTMR1 ESAM PARP9 ERG STK26 MED14 PLOD1 RAP2B TMEM256 ABHD15 SLIT3 STAT5A GPRC5B ZMIZ1 ATXN2 SIAH1 KMT2E ACO1 ANKFY1 KIF22 HMGB2 DOCK11 RAP1A CCT3 CBFB DUSP6 USP38 NFKBIE SEMA4B TANK RND3 GNA11 SYN3 BARX1 HNRNPR ITPKA FOXL1 TMSB10 IFITM2 PRRC2B GFI1 GIMAP5 SAMD4A HNRNPU TGFB3 FBXL19 PPP1R18 KMT5A ACTG1 RNASEK H2BC21 STOX2 TWIST1 HIP1R MEX3B DDX39A NR1I4 H4C8 GGNBP2 PTPRG ATXN1 CERT1 CSNK1A1 ANAPC16 WNT5A GCH1 EEIG1 SGMS1 ST3GAL4 ID2 IQSEC1 MYH9 AGBL5 TLK1 MLH1 TRIM28 ETV1 MDFI USPL1 GNAO1 PADI1 MKX AHCTF1 RAX CRADD LRP2 CYTIP EN2 ADGRB1 BCAN PGM2L1 TGFB1 ACTB CILP2 RPS11 RPS14 BOLA1 DOCK9 NR4A3 GUCY2C SHB FHL3 ARHGEF1 NR5A1 COL19A1 ARHGEF4 ACVR1B RBPMS2 TSPAN32 SHF CHD4 SNX5 SALL4 C2CD2L CDC42BPB SERINC3 MAMLD1 SLITRK1 ZBTB7B SREBF2 DCC VARS1 UPF1 LSM14A SRSF4 ACOXL PEAK1 KCNK9 EBF3 TCF4 HSP90AB1 GDF11 PHF21B COL1A1 EP300 MED12L PDE1B ATP2A3 EFNA3 MYC SH2D5 FRMD4A NCOR1 PSIP1 E2F3 EEF2K POLR2A SH3GL1 SMAGP ANKS1B RABEP1 KLF6 TRIM47 NKX6-2 DDX6 CDS1 SCD5 APBB1IP ZBTB5 BBC3 SLC17A6 TMEM33 FRYL TAPT1 PCDH8 PRKACB GTF2E2 LRP8 MAFK SYT6 ENC1 MORN3 PTEN WLS FZD7 PAX9 VPS36 HOXC9 SGSM2 EVX2 CMIP DPYSL5 CASKIN2 THRA TMEM132E ST3GAL2 KCTD9 STAG2 MFSD11 FZD5 STIM1 ALX3 TMOD1 MAN1A2 IRF5 PLCG2 RELL1 NECTIN2 RAPGEF6 ELF4 VAV3 NFE2L2 FOXG1 MOSPD3 WNT3A MINDY1 PHF12 KLHL36 BRD3 FOXC2 ADGRL2 PARP12 LAPTM5 RHOH MFNG GPBP1 RBPJ GOT2 H3C10 UBE2Q1 ZSWIM6 GNB2 GAP43 TAF4 PRDM13 PAX2 TUBB6 HJV ARPC1B NKX2-5 PPP6R1 GJA1 ABTB2 ZBTB7A RHOJ SCARF2 F2R CST3 BPTF LPCAT1 IRS4 DEK TLE3 CASP2 PLEKHA2 ZFYVE21 PRDM12 MN1 TRIM7 ONECUT3 CDK13 SOX4 RASA1 IFFO2 DOP1B PPP1R14B PLXDC1 CD27 LMX1B E2F8 SPRY1 HTR2A NUP153 SH3BP1 LARS2 SOX13 DHH ERCC1 B4GALT1 EPHA2 RPP25 ZBTB41 WEE1 SLC2A3 PAX3 ADORA2B PSMB1 MKNK2 KLF13 SEC14L1 SPATA13 MEIS2 SIK2 CLK1 GSE1 UHRF1 MYCL ZIC3 POU4F1 PIK3CG STC2 CTBP2 NRXN2 TMEM63A CLIC1 CDC6 TFE3 RMI1 USP9X PCDH17 GPR4 RFX4 ITSN2 PBX3 ANKRD10 HOXD10 UPF3A RCN1 NEUROD1 TSC22D3 DUSP5 TRA2B NCLN KLF4 UBALD1 TRIL IHH NEO1 LHX2 USP25 MEF2D KIF26B AGPAT1 BARHL1 LY6E PHF10 RASGEF1B NT5C3A TRAPPC3 AFF4 PKM ERBIN KLHL14 CDKN2D TLX1 VIM GATA2 GIT2 SLC6A15 RPRD1B ZFPM1 CIAO2A PARP14 PTP4A2 KCND3 ONECUT2 ZCCHC2 HOXB7 HHEX ACVR2A FLI1 OTP COL13A1 ESX1 ACVR2B CYTH3 EXOC2 RBPMS LDLRAP1 SEMA6A UBE2QL1 LMO4 GRK5 NRG4 SSH2 VEGFA NR2C2 SSBP3 CFLAR TAGLN2 ZNRF1 PPP1R16B ID1 PLXNB2 SPATA18 OTX2 NFIL3 HIPK1 ATF3 CDK17 GPC6 FAT1 JMY GYPC IL12RB1 H3C4 HGF CPN2 PDIA4 NR2F2 SEC63 ARID3A SOX12 HS3ST3B1 SIX6 PNRC1 SMAD7 DGKZ CD24 STX7 HSP90AA1 MAP3K11 BTAF1 GLRX5 CABP1 TSC22D2 FLT3LG CALM2 ABR ASCL1 PRKCD USP3 TNFRSF21 SH3PXD2A HK2 B4GALNT2 PITPNM1 ARHGEF3 FBXO33 GRHL3 SAMD9L TMEM268 SLC29A1 IQSEC2 NEK8 MYCN TLX2 PALD1 TMEM176A PPM1H TSPAN4 RRP9 GSX2 MACF1 PLEC RHOBTB2 ADGRB3 TBC1D2B VCAN HDAC11 SPART IRGM KLF16 SFPQ COPZ1 SLC38A1 TET3 INF2 SACK1H IRX4 TMEM259 CORO1A BCL3 KCNK5 TTC7A ARFIP1 BMP4 NR4A2 GLIS3 NRN1 CD9 CMTM6 PDLIM1 RAPH1 TRIM27 ANKRD27 FBXL17 HIVEP2 SLC12A8 JAK1 LMO2 DNAJB12 TRABD ST6GAL1 PHLDB3 LMNA STIL KLHL28 PPM1A GPRC5C TM9SF2 ARL8A SRGN HOXC8 LONRF3 FRMD8 ERBB4 RASA3 GCNT1 SRGAP2 RB1 DAB1 SERBP1 SOX9 COL11A2 IER2 AVP TADA1 CLK4 MYO1C NKX1-2 TCF21 JUN UPP1 WASL MTAP RALY FLT1 NTRK3 ABI3 HOXC4 SLC48A1 TPD52 TCIRG1 PRPF38B EMX1 B3GNT2 CASZ1 NOL4L CTNNAL1 CALCRL MET BCOR ADGRG1 IGFBP2 MAF ETV6 FAM171B CBX5 CNTNAP1 MAFB IDH3G DENND4A GBX2 SARAF ITPK1 VAV2 CAMK2N1 PRKG1 DGKG CDC42EP4 PDE10A EPB41 CMPK1 NIBAN2 NOD1 FCHO2 SP5 GALNT1 RARG IGSF21 ANKS1A TFAP2A TAL1 IFIH1 TMEM140 IFT57 KIF21B PTGER4 E2F1 LARP1 DBP ABCD1 MAPRE2 MTA3 SLC16A2 AIP FAM131B NT5C2 SEC14L2 CD247 PITX2 SLC45A4 USP12 IZUMO4 CISH NR5A2 ATN1 ZBTB18 FDPS PHOX2B CHD7 TUBB3 PIP5K1B FOSB ADRA2A NRROS ORAI1 DDIT3 TSHZ3 NPAS2 MEIS1 OSMR SRSF1 PCDH11X EML3 RNF207 GDF6 NCAM2 TMCC3 PLXNA4 MAN2A2 SUSD1 AKT1 SON GLIS2 PLEKHO1 MPRIP POU3F2 CAPZB IRF1 DLL4 MLLT11 GABPB1 GNS MAP3K8 MAFA SLC37A1 TBKBP1 PPIL1 PAFAH1B1 ABCA3 PROX1 STAP1 THADA NEDD4 HUWE1 RAB11A PLAC8 BAZ2B ARID1B TRIM46 BARX2 PRDM16 REEP3 ADGRL1 TJP1 ARPC4 PRMT8 CILK1 NR2F1 IRX3 TMEM37 RNF114 ZC3HAV1 NUDT3 UNC119 CHD2 GLUL TRIM8 WNT2B HAND2 FGFR1OP2 NRP1 SMAD6 SNAP23 ST8SIA4 FOXB2 SLC35C1 LEF1 RXRA ITPKB FMC1 DYRK3 ARMC12 DHX9 RANBP9 CSMD3 TSPAN14 FGFRL1 ARX CALM1 TRIM45 ISCA1 CTNNB1 WNT3 ARL3 SLC3A2 ERI1 SERPINI1 DLL1 SLC35E4 SMAD4 IL15 ICAM5 PTGER3 RCOR1 ADCYAP1 FGF9 RABAC1 XKR6 PATL2 VOPP1 CYSLTR2 CCDC9 LHX5 RNF2 ADCY5 ITSN1 SPTY2D1 EPS8 PSD2 PROB1 SIM1 CD47 NXPH4 SCML4 OSBPL1A RHBDL3 CEMIP2 SRSF3 MEX3A MRPL1 PIGV INPP5D TPM3 ELK4 BNIP2 SOCS2 JADE1 CD93 CTDNEP1 HEG1 MTDH RMP64 PTPRT B4GALNT4 AMPD2 GSX1 NUPR1 ST6GALNAC4 ROBO1 PRKD2 PPP2R5A SLC38A2 MLEC FOS CBL ADGRL4 UBE2H KDR LIN54 EDEM3 LGALSL RPL38 ANKIB1 RHOBTB1 DUOXA2 PDK1 ADRB1 CENPC DOCK8 PCDH7 ALOXE3 BSX CCNG2 FAM43A MNX1 PLEKHG3 DENND4C WAC PHETA1 NFKBID PSD4 RORA LRATD2 H2BC3 PNP VAMP8 TMOD3 PPP1R7 KCNC3 STAT3 NPR3 STAG1 OLIG1 AGO2 SPRED2 HNRNPH1 ATOH1 NINJ1 IGF2BP2 TBC1D16 ZFHX4 EIF4B KAT7 GLRX3 RALGPS1 ARMC2 NUMA1 SNX9 GADD45B ARRDC3 CFAP77 WT1 GATA4 P2RY2 CAPRIN1 IKZF2 SOWAHB TSPO POMGNT2 TAX1BP1 MBNL1 SLC14A1 NKX6-1 RCN3 IER5L TBXAS1 SV2C ADIPOR2 PKN1 GCNT2 RPS19 GATAD1 PTPRS PML H2AC11 LAPTM4B ZBTB9 RNF44 H3-3B CARHSP1 EYA4 COMMD3 HOXD12 NFIA ARID4B ABCA7 SLK ARHGAP27 PAFAH2 RARB HBEGF CSRP1 MCL1 AXL BAMBI GTF2I ADAMTS6 HOXB13 CRIM1 MEGF8 IFT140 AGAP2 GRAMD1B ATL1 HELT NECTIN1 CAP1 SIX1 IRS1 FOXO1 RGS1 CCRL2 THBD NGFR GBP5 DACH1 TENT4A CSK EFNA1 SLC27A1 WDR26 DHCR24 RAB1A EIF4ENIF1 NIN MEF2C KLF7 LRFN5 SPIDR SMC4 NDNF TFAP4 MSL1 ANKRD28 VEZF1 COX20 NEUROG2 DNAJC3 CIPC EPHA4 CTBP1 KLHL21 CLN8 OXR1 PDGFRA IL27 SAMM50 GBX1 CRLF3 NOTCH3 NR3C2 EMB STXBP4 ZBTB38 UTP14C MLLT6 FAM168B CCM2 ATP11B PLAUR PDZD8 SPATA1 NHP2 POU3F1 TGM2 CXXC5 SAMD14 CCDC124 MICU1 FOXA1 GNA13 LONRF1 IFRD1 RCC2 TMCC1 UBB ITGA5 SEMA3F PJA2 KIF16B ESRRG PTPRE TMPO AAK1 CYTH4 CEP95 CACNB1 NFIX RPS9 FZD2 NUP210 EML4 MAMDC2 ART3 RUNX2 TM6SF1 TARBP2 ELMO1 URAD PDE7A MACROH2A1 FBXO11 NREP SAE1 PRDM6 LIPG MAGED2 ARC HERC3 GSPT1 ZNF219 HNRNPL MAT2B LTBP3 RC3H1 ZIC4 SIPA1 DPF3 PSMB8 RPL18A OTUD4 RPS6KA3 RECQL5 TNS2 IFIT2 FUT8 ARHGEF2 HOXB9 STRN MMP14 INHBB CD81 U2AF2 SATB1 SRGAP3 JAK2 PAX8 SLAIN1 ADM CXCR4 RHOQ KIF5C SACK1D MBNL2 BHLHE22 MLLT3 CACNA1G ZBTB37 MID1IP1 IL4R SPATA6 IFITM1 EFNB2 SPRY2 PGR DRGX GPBP1L1 KANSL1 SOBP MIDEAS NKX1-1 SIK1 ANKRD33B YY1 CRLF1 RFX7 FIBCD1 PLCL2 OSBPL8 PLXNC1 FAT3 KSR1 STAT5B ARHGAP23 UAP1 SPTBN1 TLN1 PAX5 HNRNPA3 FERMT3 CTDSP2 ADORA2A STK11 CITED2 TNK2 STAT1 SSC5D KAT6B HP1BP3 GRM8 ISL2 SETD2 COX7A2L YWHAB STXBP5 MGAT4B EOMES HEXA DST RAC1 PTGES3 IFITM3 TBX15 CD274 ADAM33 FAM91A1 ELFN2 CCDC148 TRIM71 HACD1 GM2A FCHSD2 NRG2 XK RFX8 ANGPT1 RTN4RL2 LZTS2 NCOA4 PRR12 PAK2 DNM3 SDK1 LRRC8D FGFR1 KCNIP3 UCN CDK6 CSGALNACT1 AKT3 RAB2A ASAH2 TUT7 TGFBI ABCG2 PITX1 PTCH1 CTDSP1 MIDN KHDRBS1 CCDC12 KIT CDC14A HECTD1 IL21R CELA1 UBR3 NDRG1 TMIGD3 RSBN1L CTDSPL2 USP6NL RIPOR2 NR3C1 GRIK3 DBN1 CDK5R2 RNASEL HOXA2 FBXW7 SPEN NRIP1 SBNO2 OGA PTP4A3 ZFP36L2 SIRT1 TOB1 AQP11 MYL6B SORCS3 FJX1 KCTD10 NKX3-2 KCNN4 FLNA HSD17B11 KALRN RIC8A FOXL2 CDC42EP3 FEZF2 CELF2 KLF9 FOXD1 ICAM1 NEK6 XBP1 DMRT3 POU2F1 ARID5B SESN1 SOX6 HIPK3 NR2E1 FAM110A DNAJA2 RHOG TCF15 ZBTB20 HM13 NEUROG1 TMEM179B PAX1 NFE2 SYPL1 OVOL2 CD44 COL16A1 NEUROD2 CERK CELSR3 DMRTA2 SLC12A6 GSR IRX1 HELLS NFATC1 PRRC2A TSC22D1 NCOA5 MEGF9 MGAT1 DDX39B NOTCH2 KANSL1L CCND1 OSR1 CNOT3 BCAS1 AMOT SMS SFMBT2 ASXL1 CUEDC1 ZC3H12A SETD5 LRRC41 GRM7 HNF1B TRIOBP KDM2B NKX2-6 PLCB3 NCAPH RILPL2 SYDE2 PSPC1 ARRB1 RPRM NTF3 QSER1 AGPAT3 ADAMTSL4 SLC39A13 MAML3 RASSF8 TPR DNMT3A NFKBIA TOB2 ERF CNOT6L THAP2 ADD3 AUTS2 GNPTAB NBEAL2 MICALL2 PRXL2C AZIN1 VAX1 ACHE ETV3 FOXP2 GIMAP1 FOXD4 CLEC2D SIK3 FOXI3 SLC18A3 AP4S1 HDAC9 ARHGAP20 MOB1B PCF11 IL1RAPL2 E2F4 PPP5C KCMF1 DUSP4 FNDC3A TNFSF4 CLEC1A ATP1A1 FMNL2 TJP3 USP15 KIF26A PRTG ITPR1 KMT2C NEURL1B SNX10 SMARCA2 CPSF6 TUT4 HEXIM1 IGFBP4 AFF3 SETD1B TMEM132B PHF21A C1QL2 CBX4 EN1 RAPGEF3 GLIPR2 MSX2 RDX WWP2 RASD1 CPT1A DCK ARGLU1 NPAS3 EEF1A1 CACNA1C WNT10A CDC37 TMEFF2 CEP68 PRKCE PYGM DOCK10 ELF2 PTPA SKAP2 MAPK6 SS18L1 PTPRA RREB1 MFSD2A TMBIM6 TACR1 RING1 UCP2 TOX ADRA1A CHD8 BTBD1 CDKN1B DEDD2 PPHLN1 GLCCI1 GRK2 GJC1 VAV1 NGLY1 EIF3A FBXO5 PHIP TSPAN5 MAX SOX11 STARD4 H2AC25 CAMK2G INSM1 OGT RASSF3 TOR4A ADGRE5 KMT2A CEP135 KCNIP1 GTF2A1 BCORL1 IFNGR2 CDCA7 ZBTB2 ARMC7 IRF2BPL SKOR1 SIPA1L1 GPX1 HRC ACOT13 RHBDD2 ROBO3 TNPO2 PTBP3 DOK2 SUCO ALX1 RPS17 MTCL2 SLC6A6 DYRK2 LFNG PPP2R2C ALDOA VAPA DUSP1 VGLL2 MUC13 BRI3 NADK EFCAB14 S100A6 TKT PLEKHB2 TAP1 FOXA2 PARP8 TACC3 LSM14B DLX6 WNT6 HMGA2 SOCS3 PATZ1 TLE4 ELMO2 SMAD3 TRAPPC6A RALBP1 HIPK2 ALKBH5 LHX6 DDX3X DUSP7 OLIG2 IKZF1 NAIF1 JMJD1C TSC22D4 DNAJC6 FAM120A RASSF2 GAS1 SIM2 SCAF1 SMAD2 KCNA1 NKX2-3 PAPPA SALL3 MPP2 MAP3K20 UNC45B SEMA4C CNTFR LBX1 PTGR3 LRP5 MYPOP TAB2 ITPRIP GNAI2 PTPN22 EZH2 PRDX6 DYRK1A WNT5B GRAMD1A DIAPH1 L3MBTL3 UBAP1 MTCL1 HMX1 AFAP1L1 CIC B4GALNT1 SYNJ2 SEMA7A ADRB2 CPEB2 UBE2S CRYBA2 SCARB1 PANK1 SETD7 BARD1 FOXE1 RACK1 TENM4 UBE2F MBNL3 ARHGAP21 ISL1 DLG2 UHRF2 TBX5 ATOSB LPIN1 FAM53B CTNNA3 SHISA6 KIF11 PTPN4 CCNO SLC4A2 OSTM1 NTNG1 MARK4 JOSD1 TBC1D2 COQ8A KCNA3 HOXA7 XYLT1 ADAM12 MICAL1 COL12A1 SCRT2 HNRNPA0 TRIO ENG TRIM59 ZEB2 WNT7B CHD3 PTPRC ATP8A1 SELP ANKRD63 NUP62 EFNB1 RASGRF1 NEFL TTPA PRKAA1 SFT2D2 SNX24 PPP1R15B GAD2 NXPH1 MARCKS GSC PHLDB1 RAB38 NRP2 NHERF1 UCK2 LRATD1 SYNGAP1 FGD2 CISD2 GATAD2A GPR65 POU4F3 NSD2 ITGB1 AGTRAP PDE4A TNRC6B DIXDC1 DNAJA1 CIB1 LRCH1 CGGBP1 PPP1R10 WDR82 IRF2BP2 DIDO1 MYB ALDH1A1 USP1 SUSD6 EGFL7 HID1 EIF4A2 RNF24 RAB37 TMSB4X GGA1 ITM2B SKAP1 KDM6A FXYD7 PIK3IP1 TMC8 LINGO2 HES1 PACS1 USP24 TBL1XR1 TRIP12 LBR MXI1 ATOH8 RILPL1 CNOT2 ZNFX1 AP5B1 MECOM RBM38 FADS2 MYCT1 RHOB WDFY1 SHISA3 RBM39 PRR14 FRMD6 TLE6 VGF BACH2 TBX3 PIK3R1 NOMO1 ARID1A LEPROTL1 EHBP1L1 GFRA1 SKIDA1 SGPP1 SRCIN1 UBE2E3 LRP4 HOXB3 TBXT PTPN18 TICRR EPB41L4B GCAT ATP13A3 UTRN COMMD7 ADCY6 ATP10A ARL4C VMP1 ADAM9 PNMA8B STK39 MIA2 COMP CREBL2 MAP3K14 IVNS1ABP UBE2M PAX7 DDIAS CYFIP2 FBXL12 MPPED2 TMEM161B SRRM2 FGFR2 CAPN2 PSD GSTT2 PIAS1 ADAMTSL5 WNT10B EGR4 FOXF1 RAB33B GNAQ GLS SLITRK5 EFCC1 NCK2 PROSER1 CREBZF SPG7 MSL2 YTHDF2 PROCR PFN1 RAB5C ZDHHC17 PPP2R5C NPTX1 TXNRD1 PIGG ZDHHC12 ACVRL1 PICALM ILF3 ADAMTS1 DNAH2 GALNT7 COXFA4L2 PHLDA1 SPRED1 FAM78A PHF13 PFKFB2 ATP13A2 ING2 PSMD13 CCT7 CDKN2C FNBP1 ESRP1 WNT8B CDH11 IGFBP5 CBX3 ELAC1 CSF1 STT3B KLF3 TXNDC9 OSR2 DICER1 PXN FOXO3 SMG7 FOXC1 MARK2 DIP2B NXN TMEM266 SSBP2 ANP32B ZSCAN2 MPND BTG1 CBFA2T3 HSPA8 KAZALD1 SIX2 TRIM58 DHRS3 TLE5 ANO6 POU3F4 MDGA1 LHX4 PURA GABBR1 HEY1 CD200R1 SOCS5 STAU1 RSPO3 ELF1 SSBP4 VPS13A CDK12 FLOT1 FOXN2 SH3GLB1 RSRC1 LCP1 SPRED3 SEMA4F CHKA TRERF1 PITPNC1 TFAP2D SAMHD1 CACNB2 CHMP4B NTN4 ZFP36L1 PPM1L ZDHHC15 SMARCD3 CMTM3 ATP6V1G2 VCF1 HOXD13 PTPN12 INAFM2 KTN1 NR1D1 DNMBP ZFAND5 CALR IRF2 NTF4 RALGDS TTC23 JUP ROCK1 MCM6 H3C8 PABPC1 ZBTB7C PBX1 SEC11C AXIN2 UBTF ZYX ENOPH1 ITGAV BDNF FERD3L SOS2 ABLIM1 QSOX1 FEV KISS1R RPL7A NUFIP2 HMX2 BAHCC1 ORMDL3 MKI67 PDE8A PRR13 DBX1 CACNG4 ZFP36 DKK2 NEGR1 SPRY4 MAN2B1 PPP3CA VAX2 RPN1 CTDSPL LCP2 ST3GAL1 TFAP2C ZNRF3 TARS3 OTX1 EGLN1 MFHAS1 TIAM1 G3BP2 RAB43 RBM33 FUS GDNF MSI1 STK24 SKI NDEL1 ALCAM PAG1 PHTF2 KLF10 MDGA2 PTMA MINK1 MAP3K5 FURIN DCUN1D1 SATB2 SEC24C PRSS16 TRAF7 TOP1 LEMD1 HSPA2 RELT TIFA LRRFIP1 FEZF1 PTPN21 MYNN ARIH1 RETREG1 ATF4 MAFG CUX1 CDX2 RCOR2 SH3BP5 RGP1 ADAM10 TRIM37 BCL9L TBX20 POP1 CHCHD7 CSNK1D TNFRSF1A RCSD1 EVX1 GATA6 MOGS FAM171A2 AQP9 SGK1 CCDC6 SLCO4A1 RTP4 RSAD2 PDCD4 INTS7 LHX9 NETO1 TLX3 ADSS1 CDKN2A CSMD1 CRMP1 SPNS2 LARP4B TUBB2B MYO18A SP8 DAZAP2 PTPRN2 DMBX1 GRK3 KLHL6 TGFBR3 CSMD2 THRAP3 HRK RND2 BCL11A EBF1 SLC25A28 TRAF1 KIF23 FOSL2 EWSR1 EGR3 ERN1 STXBP1 BARHL2 MEX3C LIMD2 EIF4A1 KMT2D SPHK1 PAX6 TP53 TRPC6 TNFSF12 NRG3 CYP26B1 LDB1 SPTBN4 NOP53 ZIC2 GRIN2A BAZ1B ZFP91 SOX14 PCDH1 ILK CREG1 SUFU NR2F6 ZCCHC12 UNC13D PLCG1 ABL2 KCNH3 TMEM132C MINPP1 NEURL3 ARHGAP25 B4GALT5 SIDT2 CHSY1 PRRX1 GIMAP6 ARHGAP9 PRKCH BAZ2A BBX CSPP1 FZD8 ZBTB14 CYP27A1 SKOR2 RDH10 NFATC2 TRIM41 NIPBL CXCL12 MAP3K1 NADK2 PCGF3 CYP1B1 GALNT2 TRAK2 HMGCR PBX2 FKBPL TMCC2 EIF5A H3C7 FOXP1 GABRB2 PPP1R12A TRIB2 TNIP3 CLIP1 LARGE1 MAPT PIEZO1 TNRC18 SLAMF1 CAMK2D RAB8B GNG2 JDP2 CDC42BPA PLXDC2 JAG1 ZC3H4 KAT2B SHISA9 CUL1 INSIG1 ATP7A NOG NEUROG3 PRTN3 SP9 CFL1 TPST2 FEM1C RPL12 MBOAT7 TMTC1 RIPOR1 CCN1 RRM2 EYA1 ATP2B4 NRTN IGSF8 PPP2R3A CDK2AP1 SLC66A2 ESR1 IGF2BP1 NR4A1 SLC2A8 MYOF LDLRAD4 ZHX2 ATP8B2 DAPP1 WDPCP NOL4 RICTOR F3 BHLHE41 USP32 TBC1D22A GNB4 PHC2 SPTLC2 ZNRF2 TACSTD2 SH2B3 CREB1 GSK3B PDGFA ARPC2 NFKB1 RSRP1 EZR HDAC7 GATA3 TRAFD1 GLI2 PCDH19 SHC3 SART3 CASK SFXN3 FMNL1 TNP2 STUM TRAM1 ZBTB25 PRRG4 MIP CYP26A1 LIN28A EFHD2 MLXIP TPM1 CCDC85C MSI2 GIT1 DDX50 NCAPD2 BICRAL HEY2 LNPEP RARA RUNX1 TBX18 PIM2 NSMCE1 MACO1 PCSK2 TSPYL1 PTOV1 SIRT4 TUBGCP4 ARID2 RNASE4 GNB1 ESYT2 EMILIN1 PAQR7 CDK19 NECTIN3 SOST CERS2 INPP5B ADSS2 TCEA2 PDGFC KCNQ5 TRIM11 GPSM2 RUNX3 SDE2 FOXD2 PHF2 FBXO3 PRDM8 BTRC ADGRL3 SLC6A5 SCN8A ARHGDIB RERE DLG4 CALCOCO1 LGR5 ASIC4 TRIM36 CLK3 TAMALIN SORT1 ARHGEF12 KDM6B PURB COTL1 PER1 TBR1 FLRT2 EMX2 FANCM HACD4 EGR2 H3-3A TGIF1 TCHH RBBP7 YWHAZ COL2A1 H1-1 WBP2 MNT CEP55 FOXP4 RIC1 SOCS1 FLII PLSCR2 WNK1 CSRNP1 KCNK12 BIN2 GADD45G GPD1 TFAP2B RSBN1 CLDN10 LANCL3 ZBTB10 KEAP1 PLTP ARHGAP31 EYA2 KCNG3 SOX7 RNF144A ZFHX3 PPARGC1B INKA1 GLI3 PTPN13 FOXD3 UBE2K ARF6 FKBP1A TMEM170B CACNB3 RHOA KCTD1 ING1 DCAF5 PRKAR1A PDE4D HOXC13 ANP32A PCED1B SHISA5 ABHD13 WBP1L ELK3 SLIT2 AP3M2 SIX4 HOXC11 MGAT5 VPS54 SAMD5 NAA50 CBX8 TCF7L2 BMPR2 NFKBIZ EPHB1 HOXC12 CADM2 PTPRJ HEATR5A PIK3CD ADCY1 SMAD1 HIVEP1 ARAP1 CDK16 TENT4B PAN3 JUND DMPK VEGFC PTCHD1 TNFAIP8 SLC19A1 IER5 DGKH PGK1 RGS20 NOTCH1 ACIN1 GAPDH ELL NACA ZNF423 PDE4B SSTR1 SNX32 FRS2 RSPO1 AFTPH SOX3 ITGA4 HMGB1 PEAR1 AKNA MOK
